Paper: PMC7094206
Source: Rummagene, which extracts columns of genes from supplementary tables. Genes are given as human symbols even where the study used another organism, and not in the table's order.

Column: 8962635.f1.docx-0-Gene_Name
Caption: Table S1: PCR primer sequences of genes and lncRNAs used in RT reaction and real-time reaction. Table S2: number of differentially expressed genes in UVC-radiated CD4 cells. Table S3: number of differentially expressed lncRNAs in UVC-radiated CD4 cells. Fig. S1: stem analysis of differentially expressed genes in UVC-radiated CD4 cells. Fig. S2: regression analysis of regulated genes and validation of lncRNA expression alterations. (a) Regression analyses of coexpressed genes TRIAP1, PLK2, NFKBIE, and ZPLD1 show dose-dependent relationships between expression alteration and the radiation dose within the range of 4-32 J/m2. (b) qRT-PCR results confirmed the expression alterations of CDKN1A1, GADD45A, TRIAP1, and PLK2 in CD4 cells at 24 h after UVC irradiation. ∗P < 0.05, ∗∗P < 0.01 compared with control group  Click here for additional data file
Genes (7): CDKN1A, GADD45A, GAPDH, ISCU, LCE1F, PLK2, TRIAP1
